Paper: PMC3936248
Source: Rummagene, which extracts columns of genes from supplementary tables. Genes are given as human symbols even where the study used another organism, and not in the table's order.

Column: v1.xml-Table_1-Symbol
Genes (16): EBF2, CXCL12, FGF9, CRTC1, NDN, NHLH2, TTF1, NHLH1, EMX2, FGFR2, TYRO3, PROKR1, VEGFA, VAX1, MET, CXCR4
